Source: Rummagene, which extracts columns of genes from supplementary tables. Genes are given as human symbols even where the study used another organism, and not in the table's order.

Genes (1208): ANAPC2 TFF3 POLA1 NUMA1 CRIP2 ODF2 REV3L CC2D1B EML4 CDKN2A EYA3 BRCC3 PFKL DAB2 CEP250 PSMD10 TFAP2A MYL9 ARF1 PCBP1 SOX15 KNTC1 PRPF6 GTSE1 MAP1LC3B NTHL1 INO80D CYP3A5 LAMB1 CHEK1 HMGB2 TFF1 PPP2R5E KLC3 SPDL1 PDS5A HAUS8 AP1S1 SFI1 EYA1 H2AC20 PPP2R5B FANCG BRCA1 POLR2G SRGAP3 APRT POLD1 ISG15 SKA1 ENSA USP7 CEACAM6 CUL4A NDUFS8 COPS5 DBF4 FGFBP1 LAMA5 EPCAM KLF9 LPIN3 CLU CEP290 HLA-DRB3 ITGB3BP RNF4 TUBB GINS3 FBXL7 CTSF MMP1 OFD1 H2BC26 PPP2R2D LCN2 NME1 SERPINE1 AURKA SRC CKS1B AKT1 UBE2E1 RANBP2 SRGN GORASP1 DHFR CA12 AP2A1 COL1A2 KIF26A IL1RN DST SGO2 KIF22 UBA7 KAT5 RPA3 BABAM1 ABRAXAS1 SMARCA5 HELLS SEC24D CENPA SUMO2 MCM6 MCM10 USP45 BAZ1B CDC23 NEK6 PPL POLA2 KRT7 USP1 TUBA3C POLM RFC1 MRE11 FBXO5 DNAJA1 ACTB RFC4 RBBP8 CLEC11A KPNA1 CCNH HSPD1 TOP3A BRD2 NUP155 TIPIN AP2M1 STAM DYNLL2 SETD3 PSRC1 DNM3 NME7 MUTYH SPAST GJA1 NUP37 KIF2B BICD2 CTNNAL1 SLX4 VRK1 STAG2 CDC14A LAMA3 CHMP4A CTSH DYNLL1 CUL4B KRT19 SPC24 LIG3 MRPS12 CDC25C CKAP2L FAAP24 POLR2L ADGRG1 DNM2 MCM2 ANXA1 S100A7 CEP43 POLL CTSD NUP50 PRKAR2B MAD2L2 TUBB4B PLK2 RBL2 CENPN IMPDH2 SERPING1 CTSK AP2A2 KIF20A UBE2I HJURP S100A10 TIMELESS CETN2 RBX1 SMC1A CENPT RAD23A LDHB NUP88 SLC2A3 E2F3 ADSL SLC7A5 NFRKB FAAP20 CREB3L2 ANXA3 XRCC1 HAUS5 SPIDR ATAD2 POLE CDK11A ANAPC10 H3-4 DYNC1H1 GTF2H3 XPC H2BC1 ERCC6L PRPF40A CENPK ANAPC7 FARSA ERCC3 CUL1 CEP41 EME1 SMARCA2 EFNA3 PAFAH1B1 RFC2 SUMO3 CLDN7 E2F2 RACGAP1 CTSA TFPT IFI30 ANAPC5 STIP1 TXNRD1 PPP2R5D PNKP CLASP2 POLR2J CHMP6 RBL1 TMEM106C H2BC15 HLA-DMB TERF1 AP2B1 KIF3C CDC16 DTL SEH1L CLIP1 CYP1B1 PSMC6 CDKN2D FAAP100 PSMC5 AKT3 CDC7 CDKN1A CCND1 KRT6A DCTN3 RARS1 HAUS3 MASTL NOD2 GNG11 LAMC2 NUP42 CCNA2 SEC24B ALKBH5 UIMC1 POLN COX7A1 ADRM1 GOLGA2 JPT1 KRT8 PIAS1 FOXM1 WDR48 COMMD4 BABAM2 H2BC3 DCTN5 G2E3 RAC3 LY6E MAU2 LBR EBP XRCC3 ATP6V0D1 FAN1 H2AC6 TUBA1B AURKB ACTR1B BAIAP2 CKS2 TTK PSMA2 PCNT NEDD1 CDCA5 CPAP AP1G1 SMC2 PPP2CA TUBA3D AP2S1 BIRC5 PSMD13 CENPX PCNA PMS2 TFDP2 TOPBP1 POLE2 POLE4 CDCA3 NUP98 CENPH AQR NUDC S100A8 FZR1 ASNS CCNB1 AP1M1 GTF2H2 ECT2 MAPK3 HSPB1 CCNE1 BRCA2 CAPZB RAN GRN SKA2 CTDNEP1 CEP72 CAPZA1 MAGED2 ANAPC1 TGM2 POLR2B PFAS H2BC5 TRIO FHL2 BUB1B PPP1R12B POLR2I PPIE DCTN1 MYL12A OPTN DPF2 ALKBH2 TRIM25 USP10 ZNHIT1 POLD2 GSTP1 RBBP4 LUM POLB PPP2R5A PRIM1 DYNC1I1 ADSS2 BARD1 MAPRE1 CDK2 RAD51D RFC5 ACTR5 PNP DNAJB1 NF2 HAUS4 PTGDS S100A9 ERCC4 CNTRL AHCTF1 FASTK RCHY1 KRT5 GM2A HERC2 ELL FBP1 RNF168 IDI1 UBE2D1 ORC6 RAD51B ERCC2 BLM ESCO2 RILP LGALS3BP TGFBI CHMP4C MKI67 FANCM AJUBA FN1 PSMD11 ERCC5 TPM1 CDC45 TICRR HLA-DRB5 EEF1A2 TUBGCP5 PSMD14 TUBA3E COL17A1 GINS4 PPP2R1A CCP110 CDK11B CKAP5 HLA-DPB1 MCM7 HLA-DQB2 IL1B RAD21 PALB2 H2BC17 LPIN2 CTSC KIF11 CAPZA2 NDEL1 PRKCA ATR RPS27A PPP2R2A POLI KRT17 NHERF1 CRYAB SGO1 SPINK1 PSMA5 CHEK2 BRIP1 TFDP1 HLA-DRA SPTBN2 EIF4E2 TUBA4B PEA15 ASCC1 FANCD2 HSP90AA1 RNASEH1 CDC27 INO80E PALM2AKAP2 KIF3A ANAPC15 ATP5F1D CDC20 RCC1 MCM8 HAUS1 PUF60 BTRC ABL1 RPS15A STAT6 H2AC14 CSNK2A2 GINS1 E2F6 MAOA SKP1 ARID5B RIF1 NFATC3 NSD2 ASAH1 ZNF217 SPRTN CENPI LIN54 TCEA1 MDK CLDN3 DCLRE1A BUB1 ORC5 TUBB8B UBE2V2 MPG KLC1 CTSB CCNE2 IGFBP7 TMPO RAE1 DCLRE1B CDC25B NUP62 MAD1L1 LEMD3 PSMD8 GTF2H4 HLA-DRB1 FAP NUP160 SERPINB2 ANXA2 CHMP2A MICB RANGAP1 TNIP1 GPI POM121 FIRRM PPP2CB FTO SERPINB4 AXL UBR7 ANKRD12 PARG RAB2A COPS8 MUC1 TUBA1A PSMB2 DHRS2 H3C15 GTF2H1 ALMS1 CDC25A YWHAE MBD4 XPA SRSF6 NPC1 HAUS6 KRT16 AP1B1 MLH1 KIF23 SMC3 DCAF8L1 POLR2E XBP1 ADGRG6 KRT81 TMEM158 MT1X CEP70 IL6 RGS2 CEP192 POLD3 MSH3 KPNA6 PLK1 PPM1E TUBG1 RAD51AP1 PSMD1 LGALS7 POLD4 LITAF NUF2 EIF3B CAV1 ORC1 XRCC6 PSMD5 SMAD3 HLA-DQA2 CDCA8 MSN WDR76 TPX2 DCAF8L2 TPR CDK2AP2 PARP2 CDCA7 KMT5A PRIM2 LIG1 ATRIP HLA-DQA1 MBOAT7 EXOG NDC1 TMEM63B ANAPC11 UHRF1 ORC3 UBXN1 MZT2A NDUFV1 VIM DDR1 SLC25A46 NEIL3 PKMYT1 RTEL1 HDAC1 CDC6 RPA2 CEP57 CDK6 RAB1B MCL1 RAD51 ACTL6A SKP2 E2F8 SLX1A FBXW11 CSNK1E RUVBL1 ORC4 NUPR1 CHAF1B RAD9B SSBP1 ZFP36L2 H2BC12 ZW10 CTSS TM4SF1 PURA NCAPH GTF2H5 PRKCB ASCC2 PSMD3 NUSAP1 ARPP19 YY1 PTK6 PLA2G10 CCND2 DYNC1LI2 ANAPC16 ADPRS SIRT2 FKBPL PPID ACTA2 NDE1 CEP131 EMD NUP85 CENPP SAT1 PSMA3 CCNB2 ANP32B BANF1 USO1 GRIP2 PRKACA UBC PSMC4 CLSPN LGR4 TUBGCP3 DNA2 PLEC SIRT6 SAA1 CDKN2C POLRMT NEK7 MGME1 LIG4 TMEM47 FADS1 RNF111 TERF2 SET NSL1 H3C1 PSMD2 KRT14 CENPS CENPO LPCAT1 RAD51C NPLOC4 GSTO1 NUP210 CSNK1D EZH2 RAB7A CAPZA3 CENPM RCC2 CDK5RAP2 RAD23B HNRNPA1 ESCO1 CXCL8 HAUS2 ELOVL5 PLA2G2A CHD1L KLHL9 KIF4B RAD9A ACTR10 GMPS FANCC PDS5B AP1S2 SLBP TM7SF2 LMTK2 AP1M2 UFD1 DSCC1 CENPC RRM2 FANCB TUBB1 TUBGCP4 HSP90AB1 SH2B3 GFUS GSK3B LMNA TUBB2A VCP UVSSA PPP1CB INO80 ITPR3 PPME1 RRAD CDKN2B CRIM1 KIF5C CDK1 SFRP1 NIPBL AKR1C1 EYA4 POLR2H CEP135 ERCC1 INCENP INO80B MCM5 SELENBP1 GPS1 KDM4A TNFAIP6 CLASP1 BORA TUBB2B KIF5B GOSR1 IFITM2 COPS7B KIF18A HSPA6 IRF6 SNRPN PPP1R12A TDP2 CABLES1 ANP32E PSMC1 DDB2 TACC3 H2BC11 PIAS4 POLQ FANCE XAB2 PSMB3 NCAPD3 TAOK1 DCTN4 KIF2A NUP35 SSNA1 PHLDA1 PHF8 KIF4A DAXX KIF5A ZWINT SEC13 NCAPG BTG1 PPP2R5C TDG TIMP3 CCND3 PSMC2 HLA-DQB1 RAD17 HLA-DMA KPNA2 CDT1 LIN9 TP53 EME2 HLA-DPA1 POT1 CLIC4 CHMP3 PRPF19 HLA-DOA NEK9 UBA52 FANCL H2AJ MAPK8 DYNC1LI1 FANCF PIAS3 FEN1 UBE2B H2BC21 CNEP1R1 MRPL49 OSBPL1A FIGNL1 BLZF1 H4C1 MMP15 XRCC5 PCLAF GAS2L3 GART VPS72 SEC24C MIS12 MCM3 B9D2 RHNO1 AP1G2 MSH2 POR CASP8AP2 ACD NINL KLC4 LCMT1 GEN1 MAX PSMB6 UBE2M H2AZ2 RPS27 MDC1 KIFAP3 ACBD3 GINS2 CEP63 APEX1 MSH6 H2BC14 NCAPD2 UBE2S INO80C ERCC8 IST1 PMF1 SERPINB5 KIF20B TRIM37 SLC20A1 PAICS TUBB3 CCNA1 H2AC4 LEMD2 RAD1 CDCA2 LY6G6C PPP1CC LGMN RPA1 PSMC3 NRDC VPS4A PTTG1IP SMUG1 EPOR IFI27 PARP1 NNMT CRABP2 KDM4B ANKLE2 DPM2 ANAPC4 PPP2R1B REV1 CSNK2A1 NUP54 BHLHE40 STAG1 RFC3 CEP76 NUP214 UBB WEE1 EXO1 DDB1 SFN FLOT1 MRPL28 DCLRE1C PPAT WRN NEIL2 GMNN PTHLH DNM1 DYRK1A XRCC2 ZWILCH NINJ1 PSMD7 NDC80 ACTR2 XPO1 MZT2B E2F1 DLGAP5 YWHAG TNPO1 NEK2 NCAPH2 NXF1 CEBPB LTA4H HLA-DOB HSPA4 SMC4 OGG1 PSMD12 RRM1 NASP POLR2A CTSO E2F4 ALAS1 ZNF830 H2AB1 SEMA3F TRIP6 TWNK NUP188 KRT18 LMNB1 PCCB ADSS1 NBN H3-3A PPP2R3B VCL MCPH1 ATP2A3 CLTC PSMB7 TUBB6 PPP4C ANLN RAD18 KPNB1 DCTN2 RMI1 NUP133 CENPE PI3 CTSE CEP164 GATA3 HSPE1 FANCI TERF2IP ORC2 NUP107 AKAP9 KIF3B RPS6KB1 PIMREG AKT2 CLTA NUP153 TUBAL3 CCL2 CENPU SPC25 PSMA7 OTUB1 COPS7A E2F5 KIF15 POLR2C BUB3 NUP205 VRK2 ALKBH3 USP43 PSMB4 LAG3 CTSV IMPDH1 TUBA4A CD24 CD59 PCM1 UBE2L6 HDAC8 ATIC CEP78 SUMO1 LIN52 PALLD SH3GL2 POLK TARDBP MYC NUP43 LPIN1 POLR2D FADS2 CANX H2BC13 TINF2 BASP1 PTX3 H2BC9 PPP4R2 NEIL1 PDXK TUBGCP6 AAAS DYNC1I2 UNG SEC24A DCTN6 ISY1 MAPK1 EYA2 ASCC3 FANCA LIN37 COL6A3 PSMA1 EP300 CKAP2 GAGE13 DSN1 POLH CHMP7 SEM1 SEC31A CSNK2B CFLAR JUP KNL1 MT1A KIF2C LPCAT3 S100P CHMP2B POLG2 XRCC4 COPS4 COPS3 PRKDC RMI2 HLA-DRB4 POM121C PSMB5 TOP2A CTCF CDKN1C ERCC6 NUP93 TUBA1C JAK2 HSPA1A H2AC18 MYBL2 TUBA8 TUBGCP2 LASP1 POLR2K HAUS7 GORASP2 MNAT1 RBM4 H2AX POLE3 PSMA6 CHMP4B SERPINE2 RAB1A BLCAP CDK4 EMP2 MCRS1 CENPF MIS18BP1 PHF6 FBXL18 NCAPG2 ME1 MCM4 TFAP2C TYMS TK1 PSMD6 MZT1 H2AC7 TSC22D3 SPARC NHEJ1 CBX5 RAD50 UBE2T LIMK2 PTTG1 ATM PAXIP1 H2BC4 CDC26 APBB1 RAB8A UBE2N ACTR1A MAD2L1 PPIB SLC16A3 BAP1 CEP152 CDKN1B CENPQ MGMT KLC2 CDH1 AHNAK2 CD74 LYN POLR2F HMOX1 MUS81 PSMB1 PPP5C PSMA4 SDCCAG8 SERBP1 WAPL UBE2C CENPL PLK4 ACTR8 TDP1 POLG OBI1 AP1S3 TUBG2 KTN1 HUS1 RB1 SEC23A TUBB8 COPS6 HMMR H2BC12L PRSS23 NUP58 RASA1 SAR1B CTSL CDK7 RPA4 TP53BP1 IFITM1 RAD52 ESPL1 RNF8 TUBB4A ISG20 COPS2 KRT15 DHRS3 AGR2 SERPINB3
Column: Table2.xlsx-Module_Gene_Sets-gene

Genes (6): GART PAICS ATIC PFAS ADSL PPAT
Column: Table3.xlsx-Purine_Enzyme_Comparison-enzyme

Genes (10): RAN TYMS FEN1 ASCL2 CDK4 PAICS GINS2 PCNA MCM7 IMPDH2
Column: Table4.xlsx-Sampling_Size_Sensitivity-gene

Genes (6): GINS2 PAICS PCNA MKI67 MCM7 MYBL2
Column: Table5.xlsx-Tissue_Validation_Genes-gene

Genes (5): JUN STAT3 IRF1 MYBL2 FOS
Column: Table5.xlsx-SCENIC_Regulon_Results-regulon

Genes (6): CD74 CD44 ITGB1 ITGA6 NUCLEOLIN SDC1
Column: Table5.xlsx-HGNN_SigXTalk_Paths-receptor

Genes (10): MCM7 PAICS FEN1 TYMS MKI67 CDK4 RAN PCNA IMPDH2 GINS2
Column: Table5.xlsx-HGNN_SigXTalk_Paths-target

Genes (9): GINS2 OLFM4 MYBL2 MIF MCM7 PCNA GART PAICS CD74
Column: Table6.xlsx-Spatial_Score_Definitions-score_name

Genes (1462): TMEM160 MRPS23 DEPDC1 BRCA1 ASF1B FRZB FN3KRP NASP PPIH ESCO2 GTF2H5 RPP40 CCT8 CHAF1B EYA4 KRT19 POLE3 ASCC2 ADCY3 EFCAB11 SNRPG DDIAS CENPS MT1F BUB1 REXO2 SGO1 DTL SPC25 PIERCE1 HAUS3 PSMD6 POLN CFAP298 ITLN1 CHRNA5 SMC3 COMTD1 AAMP MPG TMX2 MAPK8 TRAPPC2L USP1 TUBA4A HNRNPR SMC2 VMA12 MYDGF NEIL2 EBNA1BP2 MIF H2AC4 ELL PAICS CAD DRAP1 MCM5 HPDL RAD51B AIRIM FBL PPP4R2 DNAJC9 SETD6 CDT1 CUTA PELP1 ILF2 FRG1 PPIB MTHFS TIMM13 HUS1 CKS2 CKLF NCAPH2 USP43 MALSU1 RAD52 SNRPE ADSL SLC29A1 ZNRD2 LIMK2 ATAD2 CD74 NUP85 MSH2 PSMA1 WDHD1 ANAPC11 SNRPA ADI1 METTL1 SLC39A4 RAD51AP1 CDC25A COPS9 CNPY2 RAD9B MBD3 MED24 PSMD13 REV1 CDCA5 UBXN11 TIMM10 MAP3K4 ZMYND19 ASRGL1 NUCLEOLIN SUMO2 PSMD9 HNRNPA3 MDH1 RBBP7 HNRNPD CEP41 ALG8 AIMP2 SLC25A11 TOR3A MAGEF1 RMI1 POLRMT U2AF1 TMEM161A PSMC5 ARHGAP11B ERCC6 TEDC1 PABPC1L ISY1 HNRNPM TRMT112 TCF19 EXOSC7 PA2G4 PPM1G CISD2 RHNO1 SELENOH NUBP2 POLI AHSA1 KLK12 CBX5 ITGB3BP RUVBL2 TERF2IP H2AC14 PSMC3IP TICRR TACC3 KNTC1 COPS8 MFSD2B DCAF8L1 HINT2 MRM2 FAAP20 RAN RRM1 MYBL2 DSCC1 TALDO1 GOT1 POLB NACA2 LRFN3 PTMA SSBP4 ATG3 ATAD3A MRPL3 AGTRAP NOL6 MSH3 QTGAL SYNCRIP UTP6 POC1A HNRNPAB CARS2 E2F2 PBK PGP HSPE1 TERF2 POLD2 IP6K1 HLTF SF3A3 NOL7 EME1 DCLRE1B PIDD1 PCBD1 ZNF367 TIMELESS TMEM147 PTDSS1 PMS2 PRDX3 POLR2I CDC7 HPRT1 MRPL55 TTF2 H2AZ1 H3-3A ISOC2 NTHL1 BRCC3 CUL1 SLX1A TMEM177 CDC25C CDAN1 NAA38 CLCN5 KIF23 AURKB PARK7 HAGHL ACTR5 SNRPF ECI1 HJURP FAN1 PRMT5 UTP18 CENPX DDX28 MRPS34 SRPRB INO80B ANAPC16 EIF2S2 MRPL4 HSD17B8 MRPL36 LRRC45 POLE2 NABP2 SNRPD3 IGFBP2 WDR36 GTF3A NUDT1 PPP2R3B HNRNPC HMGA1 TINF2 CTNNAL1 SLC43A1 KPNA2 CTPS1 SMARCD2 MDC1 H3C1 NUP188 MRPL16 EMC4 ITPA DDX54 MORC4 NUSAP1 TIMM8A CDC26 KEAP1 TFAM MRPL22 SUPT16H TUBG1 RBM17 STMN1 H2BC3 CCDC167 MRPL21 LYRM4 UBE2M PRDX4 WFDC2 DTYMK MRPL53 PDIA6 H2AB1 PRPS2 PDCD2L SAC3D1 PLK4 HSD17B10 GCAT PIAS4 KIF18B ENDOG LMNB1 RAD1 IDH2 PDIA5 TIMM17A MAD2L2 CDC16 TMEM11 ORC2 DNPH1 COQ3 NME4 GPS1 TRMT5 SSX2IP RCC1 SPIDR CEP78 IDH3B EMD VSNL1 RETNLB NOC4L FOXRED1 HSPA14 CDCA8 H1-10 TSR2 JMJD8 MCM6 XRCC2 CYB5R2 TRMT61B NUDCD2 PDE4DIP ERAL1 BRIP1 CCNE2 TRMT10C TMED8 PDCD5 INO80 FAAP100 VARS1 XPC MPHOSPH9 GANAB ALYREF MTLN NAV2 USP10 GSTP1 EIF2S1 CENPM LDHB TRIAP1 POLA1 SRSF3 NSMCE4A SDR39U1 PSMD12 BUB3 MCM2 EIF3I TRIM28 MT2A NBN NDC1 CENPH EXOSC5 FANCL RNF168 E2F8 WIZ MCRS1 DUSP14 SRM UQCC4 PPP4C PTRH1 CDC123 POLR2D TPX2 FANCG RBM34 MRPL39 TOP3A NUTF2 NT5DC2 PARP2 ECT2 EPCAM MCM7 OGG1 GOT2 PPP1R14B MT1E CDC37 PAFAH1B3 SUMO3 MAZ CDKN3 THAP7 DLL1 ERI3 RAE1 CFAP65 ATAD5 CCNE1 FTO H2BC13 CCDC85B UBE2T CENPU UIMC1 DEPDC1B OIP5 FABP5 RANGRF ARL3 SGO2 EXOSC2 YY1 MANF RAD23A SNRPD1 ACAT2 UBE2I MRPL27 MRPS26 IMP3 MCM3 BUB1B MRPL37 ZP3 EPRS1 SPINK4 XPA NAA10 BRAT1 PKN1 ARL13B DHRS4 CLUH FH ANKRD39 PHKA2 SKA1 CCT2 UHRF1 HERC2 PFDN2 GINS2 LRRC26 MRPS16 APOO PKMYT1 REP15 UBA7 PSMD3 APRT BCCIP RPA1 PSMA6 SLC27A5 DUT FARSA CUL4A PMF1 GTF2H1 FEN1 GATD3 KPNB1 ARL2 GMDS UBE2E1 MRPL46 TSFM C8orf33 MIS18A DCTPP1 MCM10 HAUS2 EIF4EBP1 OXCT1 HES6 PCLAF PARG XRCC6 MANEAL MAT2A SSBP1 BABAM2 DCAF13 IPO4 H3-4 SRSF7 MRPS17 THADA DYNC2I2 GINS1 PAK1IP1 HTRA2 SURF2 FANCB MTHFD1 CTU1 GALK1 AQR ATXN10 CDC45 NOP58 DKC1 CMSS1 FANCM FIRRM TXNL4A TOPBP1 WDR18 POLR3G SLC25A19 SKP2 TMEM258 PHF10 ATRIP CCT5 F12 MRPL23 HPF1 UBC EXOSC9 HNRNPA1L2 DDX56 KIF15 IFRD2 FASN MEA1 GPRIN3 TP53I11 PALB2 EXOSC1 EYA3 H2BC5 C1orf35 NPLOC4 PAXIP1 CHCHD3 APEX1 CCT3 RUVBL1 PCNA CDCA4 DIAPH3 HNRNPA2B1 CPSF6 TMEM14B EIF2B3 POLA2 POLR2A NUP155 POGLUT3 SREBF1 HMGN2 DPAGT1 XPO5 NOP16 POLR1C TELO2 RACGAP1 PYGL DRG1 CDCA7L POLR2B PNO1 H2BC21 CENPW TAF15 KPNA1 YIF1B NCBP2AS2 CKS1B RAB15 LIG1 DHRS13 GTF3C5 FAM174C PRMT1 PSMD11 SNX5 DAZAP1 POLR1A ORC3 PHB1 TECR ACLY NUDT5 AMDHD2 INTS5 EYA1 CIAPIN1 MNAT1 SIRT6 FIBCD1 FAM161A INO80E POLQ GCHFR CACNB3 MRPL2 POP5 POLR2H DNA2 PM20D2 NR2C2AP TTC27 TSEN54 CIBAR1 NPM1 EIF2B5 ALKBH5 CDCA3 VRK1 ITGB1BP1 PARP1 ECE2 PGM2 IMPA2 CIAO2A XRCC5 STIP1 INO80C ENTR1 PSMA5 DCUN1D2 FADS2 RBL1 SNRPB TCOF1 LAS1L POLR2E SNRPA1 RANGAP1 DSN1 ERCC5 MUTYH GTF2H2 RMI2 HAUS7 KIFC1 ELP5 GINS4 H2AC7 PSME2 RFC2 DTD1 CSNK2B CCNB1 SKP1 ANXA13 MRPL40 ORC4 BEX3 BABAM1 KDM4A RCHY1 TUBGCP4 AADAT H4C1 PYCR1 ALKBH3 SCO1 PSMB4 CPAP GPN3 FAM81A MRPL57 FASTKD2 NCAPD2 HELLS NSUN2 ACTR8 SHCBP1 WDR4 POLR2J MTPAP LDLRAD4 TRMT6 PDHB PSAT1 THOC3 MRTO4 WRN UMPS FANCI YEATS4 IFT46 HDAC2 TMEM109 GSTO1 RAD51C SLX4 NFRKB FBXL6 H2BC11 TESMIN BOLA3 RAD17 KLK1 AQP3 TMEM97 NOC3L DCLRE1C DDB1 ABHD14A GTF2H4 RNF111 KNOP1 PSMB3 KIF4A SF3B3 TMEM186 IMP4 CDC27 BRIX1 COPS2 PMS1 FKBP11 KRTCAP3 NAXE NHP2 C17orf75 DCAF8L2 POLG2 PSMA7 PHF19 PDRG1 RAD51D TRIM25 NEIL3 USP5 NUF2 CD81 SMUG1 DTNB MRPL32 LTV1 PSMD8 FARS2 ELAC2 MTFP1 ABL1 CCT7 CCDC34 PAQR4 KHK DMAC1 COPS5 ORC5 PSMC6 ERCC8 SCLY ORC1 SLC25A28 POLE TEDC2 ATP5MC1 KCNJ3 TDG KANK2 SIGMAR1 SLIRP RNF8 KRT8 EMC6 BUD23 MRPS14 PSMB1 TMPO RPP25 CMC1 GAR1 PRIM2 DDX11 FGFR4 HAUS1 MRPL51 UTP3 NOLC1 POLR2L HSPD1 FKBP4 SIL1 POLR2C SIVA1 TOMM40 ERH LMAN1 HMGB3 SAP30 G6PC3 NUDT8 TLCD3A FANCE FIGNL1 NUDT2 ANLN COPRS PSMC1 DCLRE1A CCNA1 MRGBP EIF4A3 NSUN5 PPIF NCAPD3 FBXW9 CMC2 COMMD4 ATR RAB26 AMPD2 MMS19 E2F1 RNASEH1 CHAMP1 COPS6 ARSK MTRFR PYCR2 MUS81 CDK4 FBXO22 UBE2V2 CENPP CUL4B ANKS6 PNKP HNRNPDL MRPS2 SLC25A39 MTFR2 UBE2C MRPS18C NDUFAF8 ANAPC15 H2BC9 MNS1 LSM6 GADD45GIP1 APBB1 SEM1 NUP37 TPGS2 NRM H4C3 ENKD1 SDF2L1 TRUB2 MND1 TOMM5 ATAD3B YDJC MRPL17 DONSON SNRNP40 BANF1 MMS22L PTCH1 COPS3 RIF1 BID PSMB6 EXOSC4 H2AX NCAPH UBA52 NDC80 XRCC3 PRDX2 NEMP1 HACD3 ATIC SLF1 REX1BD RRS1 KHSRP SMYD5 NUP210 KRT18 RPP30 PSMB2 NEK2 CDCA7 KRI1 ZNF830 MSH6 SACK1D HIRIP3 FANCD2 NUDC SHMT1 DHFR OBI1 EVA1C RRP7A MRPL9 TONSL POLE4 ZWILCH KPNA6 LSM7 FAIM2 ING5 KIF19 WRNIP1 REV3L LSM3 UNG LMNB2 UVSSA BRCA2 SRSF9 SLC25A22 GTF2H3 PPIE UBE2L6 UBB PSMC2 HMCES UFD1 POP7 CIMIP2C UQCC3 RRP1 PSMD2 NDUFAF2 NUCB2 RFC1 CHAF1A TMEM223 DCXR HAUS4 TUBB WDR6 BCL7C C21orf58 SLC43A3 SF3A2 NXT1 LRR1 HMBS NIT2 NDUFS7 H2AZ2 TCEA1 MTERF3 COPS7B EEF1E1 SDHAF1 LYLDT1 NHEJ1 RTEL1 RAD23B CDK5RAP1 MAGOH BAZ1B C1orf198 RCL1 RBBP4 MT1A TFPT PHF5A NOL11 FOXM1 MIS18BP1 ALG3 RAD51 H2BC17 SHMT2 CHCHD2 CCDC124 TMA7 UBXN1 NFS1 CISD1 DNMT1 TBCD PPIA B4GALT2 MRPS7 NDUFS8 MRPL1 TBC1D30 FPGS LYSMD2 RPA3 SLC38A5 POLR2K PPAN C19orf53 SND1 LSM4 DYRK4 NEIL1 SETD1A SMC4 ECHS1 H2BC4 CETN2 THOC7 TERF1 RAD9A NDUFAB1 CYC1 NAP1L1 CDK2 CHEK1 H2AC18 TWNK NBEAL1 H2BC14 CPSF1 ESYT1 B3GNT6 ARHGAP11A COPS4 COMT EXO1 DGCR6L ACTL6A MRPL12 EIF3B POLR2F PIAS1 TROAP ATPAF2 PRPF19 XRCC4 ISG15 HIRA CLN6 MDN1 TUBA1B SKA3 DDX55 GGA2 H3C15 CDC20 RAD50 HNRNPF ALG5 NPM3 MANEA MZT2A POLR3H GPR85 HSPA4L ERCC2 COPS7A NGDN PGAM5 TYMS SELENON TARBP1 BMS1 THUMPD3 MRPS12 RTKN PLK1 LONP1 BIRC5 DNAJA3 RPA2 CDK7 L1TD1 EZH2 ANAPC2 EED HSP90AB1 UQCC2 SPOUT1 SSRP1 ASCC1 PRIM1 NOC2L MTHFD1L MIF4GD SF3B5 VKORC1 LRP8 SLC5A6 RFC5 GMNN RANBP1 UBE2D1 TRIP13 ADISSP ARHGEF39 WDR48 HSPA9 CACYBP PSMA4 PSIP1 TRIM7 FMC1-LUC7L2 DHODH MT1X SLBP GCN1 GNL3 C1QBP KIF9 H2BC26 C4orf46 RGS10 GCSH BUD13 DUS1L TPRKB H2BC15 METTL3 PSMC4 H2BC12 ANAPC7 ZWINT VCP UBE2B CHCHD6 SNRNP70 SSB EBP ANP32B MNX1 SKA2 ZNF90 FNDC10 MCMBP LSM5 HAUS8 POLL PIEZO1 DHX9 ERCC1 KIF20B SMARCA4 GEN1 AATF GYG2 TIMM22 GGCT WFS1 RFC4 FZR1 HIKESHI EMC9 ACTN1 MRPL24 NDUFA9 MBD4 CA8 ADPRS SPRTN ASB9 PCGF6 PAXX TMEM9 XRCC1 ORC6 CBX3 POT1 CDKN2C STXBP1 SLC1A5 MRPS15 EMG1 KLK11 BARD1 LSM2 ANAPC1 CENPV PSMD14 NSD2 GAL LRRC20 PSMD1 RBX1 MRPL34 POLM HAUS5 RNF4 ENOPH1 UBE2N UTP4 MGMT NOP56 FANCA ERCC4 UCHL3 PUS1 BNIP1 GART SMARCA5 PSMG4 RFC3 PSMB7 ASCC3 EXOSC3 CDC23 PLP2 NLE1 ATM ALKBH2 TDP1 USP45 TCEAL8 APEH NOL8 MYO19 FANCC FAAP24 UBE2S SAMD1 ENO1 NUP35 NETO2 OLFM4 CHD1L ATP5MF ANAPC10 TP53BP1 PPP1R35 LAGE3 FANCF MAD2L1 AP3M2 SUMO1 DPCD FAM111B CREB3L4 RNASEH2A CCDC86 RBFA MACROH2A2 DGCR8 NDUFAF3 BOLA2B TRAP1 MGME1 CBY1 CSTF3 PUF60 LZTR1 ZNF511 ANAPC4 HAT1 GSS METTL26 YBX2 SNRNP25 XPO4 RRM2 REG1A MAGOHB GTPBP4 RAD54L TP53 PTTG1 GEMIN6 MYBBP1A GEMIN4 DGAT2 SKIC8 PINX1 SPC24 H2BC1 ACYP1 PNKD KIF11 EME2 ERCC3 ARL6IP4 ISYNA1 FOXA2 PSMD4 ZW10 ANAPC5 FDPS CDC6 RFWD3 TIMM50 KIF2C SAAL1 HMGB2 MRPL15 PSMC3 PRC1 COLGALT1 ADRM1 GIT1 POLD1 POLR3K XAB2 RECQL4 GGH CKAP4 ACD NAE1 MCM4 KRABD1 ADK PTPMT1 POLR2G H2AJ ACTB TEX10 PUSL1 KDM4B TREX1 NFYB HYPK H2BC12L AK2 CLSPN MELK FARSB EXOG PFKM EDARADD AHCY CHTF18 TIPIN LIG3 MT1G PSMA2 POLD4 PRPS1 RBBP8 DEK MLH1 PSMB5 TTK PIAS3 NRGN TFDP1 SLC1A4 DLGAP5 RCC2 STOML2 WDR3 PHF6 PRPF31 POLG MCM8 BZW2 ILF3 SNU13 YIF1A CLCA1 CCT4 NUP93 ITGAE BCL2L12 EYA2 ACBD6 GLRX5 BAP1 HMGB1 RAD18 B9D1 CCNB2 MRPS18A H2AC20 C1orf159 DBF4 USP7 PIH1D1 MRPL11 GRPEL1 WDR76 CCNH GMPS FTSJ1 MRPS25 STIL PCID2 GINS3 KIF22 BLM CD320 RP9 LRPPRC CDK1 SCFD2 BYSL IMPDH1 NME1 CENPN LIG4 TK1 CIAO1 GSTO2 POLD3 SARS2 DHRS4L2 TXNL4B TIMM10B ANP32A TUFM INO80D ABRAXAS1 CYB561D2 SYNE4 PSMD7 PPP5C TRMT61A FBXO5 H2AC6 KCNMA1 CSE1L WDR46 ASPSCR1 NDUFAF4 RAB23 RPA4 RPS27A CKAP2L MRE11 PRKDC MZT2B TAGLN2 CCT6A RNASEH2C EIF3C NIFK LYAR DPM2 AKIP1 PPA2 TOP2A CENPK PCSK1 CHEK2 HCFC1 DDX39A TDP2 DDB2 PREB KAT2A KAT5 NCAPG TEX30 PSMG1 NUP107 PTGES3 EXOSC8 POLK DOHH COG2 BLMH PSMA3 POLH RNASEH2B SMPD4 CCNA2
Column: Table6.xlsx-Spatial_Score_Definitions-gene

Genes (8): MYBL2 PAICS CD74 EPCAM OLFM4 MIF PCNA GART
Column: Table8.xlsx-Panel_Staining_Order-Unnamed_2

Paper: PMC13677702
